Paper: PMC7911607
Source: Rummagene, which extracts columns of genes from supplementary tables. Genes are given as human symbols even where the study used another organism, and not in the table's order.

Column: 8902428.f1.docx-0-Gene
Caption: All supplementary data is contained in Tables S1 and S2. Table S1: list of all 2413 genes with tissue-targeted expression used for the analysis described here together with the following information about each gene: gene name, chromosome, tissue of primary expression, whether the gene is expressed in one tissue only (tissue-specific expression) or in several tissues (tissue-selective expression), gene expression level, and gene length group (short, midlength, or long)  Click here for additional data file
Genes (237): KCNN3, SLC30A10, TNR, CD247, CACNA1E, PCSK9, CD84, C1orf87, ZMYND12, SYCP1, C8A, CR1, CSF3R, LACTBL1, CD5L, RUNX3, PRSS38, PADI3, RYR2, LMX1A, CYP4B1, C8B, POU3F1, C4BPA, CFAP144, GJB5, UBE2U, CSMD2, ANKRD35, ZNF683, OLFM3, SRARP, NCMAP, RIMS3, BEST4, BARHL2, GRIK3, SMCP, TLR5, FMO1, EPHA10, DPT, NTMT2, TNNT1, COL9A2, ACTRT2, SLC44A5, PCP4L1, LRRN2, AIM2, RHCE, TNN, RD3, FASLG, TDRD10, PAX7, UBXN10, MAB21L3, TNNT2, AGT, RPTN, CASQ2, GNG4, MARK1, EPS8L3, AMY2A, ITLN1, CTSE, MMEL1, SYPL2, XCL1, ASB17, CHIT1, RNF223, NBPF11, GPA33, CLCA1, RXRG, FCRLA, MYOM3, CD244, GJB4, FCGR2C, KANK4, KCNJ9, GSTM1, RPE65, DMBX1, ETV3L, CAPN8, C1orf94, IL10, MROH9, GPR61, IGFN1, IL23R, DLGAP3, KLF17, FCRL5, IGSF3, SELE, FAM43B, CELA2B, MCOLN3, ALPL, HSD3B2, ATP1A4, MAP3K21, SLAMF6, AGBL4, CIMAP2, KCNA2, FCGR2B, GJA5, SH2D1B, RCSD1, CLDN19, GABRD, PLD5, FCER1A, TRABD2B, PLA2G2F, PROK1, SELL, HAPLN2, LDLRAD1, XCL2, DMRTA2, TTC22, PADI2, TMEM125, TRIM67, OPRD1, FHAD1, LIN28A, CA6, TCHHL1, NTRK1, NT5C1A, TTLL10, HJV, SPAG17, CRNN, DMRTB1, CNR2, LCK, SLAMF7, LEFTY2, CHRM3, TCHH, FYB2, LRRC7, BRINP2, ERICH3, NLRP3, EDARADD, TDRD5, ZSWIM5, KDF1, TBX15, ACTL8, RGS8, NFASC, ACTN2, BSND, WDR64, SPTA1, MAEL, STUM, GIPC2, PTCH2, PGLYRP4, LY9, C1orf141, SHISAL2A, CCDC30, BMP8A, FCAMR, GBP7, HAO2, SLC9C2, NBPF6, LCE5A, KCNQ4, FCN3, F5, REG4, PLPPR5, CD48, C1orf210, CD2, GUCA2B, RSPO1, HPCAL4, PADI6, S100A7, IL22RA1, NR0B2, CLCA2, CR2, VTCN1, ASTN1, RIMKLA, PGBD5, CADM3, NBPF4, HOOK1, IFI44L, MNDA, LRRC38, SLAMF1, EPHA8, PROX1, CHI3L2, PIGR, CD164L2, PLA2G2A, LRRC52, ELAVL4, ILDR2, TRIM63, C1orf226, FAM163A, INSL5, GUCA2A, ZBTB8B, C1orf116, BRDT, NPR1, TTC34, MYOC, SELP, PLA2G5, RORC, LHX8, PYHIN1, CD101

Column: 8902428.f1.docx-1-Gene
Genes (168): RGPD4, DES, CTLA4, ZSWIM2, POTEE, KIF1A, TTN, REEP1, CSRNP3, IL1RN, TFCP2L1, C2orf72, UNC80, PTH2R, CERKL, SCN1A, TMEM25, ESPNL, GALNT13, CD28, NMS, FSHR, CYTIP, SLC5A7, RESP18, PSD4, TMEM163, IL1R2, CNGA3, SLC4A10, WNT10A, MYT1L, CD8B, DHRS9, INPP5D, POTEF, CHRNA1, IL18R1, PLEK, LRP2, MOGAT1, LIMS3, ACADL, CFC1B, SCTR, GKN1, DPP10, MARCO, ERBB4, FIGLA, POTEJ, GAD1, APOB, GPR55, PRSS56, PAX3, CIB4, SRD5A2, SPP2, SGPP2, UPP2, NEUROD1, TRIM43, CYP27C1, CD8A, MGAT4A, NYAP2, TPO, XIRP2, SMYD1, BMP10, MAB21L4, DRC11, ACOXL, SPHKAP, REG3G, EPCAM, CFAP221, PLCL1, ERICH2, MROH2A, FABP1, ACKR3, DNAJC5G, CPO, COL4A4, ABCA12, NXPH2, FAM124B, QPCT, MAL, NRXN1, MAP2, ZAP70, RGPD6, IL37, GKN2, MYL1, OTOF, MAP3K19, CAPN13, CAPN14, ASB18, FOXI3, CFAP65, SPMIP9, TRPM8, KCNH7, SAG, C2orf78, IL36B, CXCR2, ABCB11, TGFA, GRB14, ECEL1, PDE11A, SULT1C2, CYP26B1, AGXT, KCNJ3, MYO3B, TMEM37, RGPD2, ST6GAL2, THSD7B, NEURL3, PROKR1, RGPD8, OR6B3, FTCDNL1, ECRG4, CFC1, NTSR2, LRRTM4, KCNK12, RAB17, CNTNAP5, PDCD1, CIMIP2C, CRACDL, KCNK3, ADD2, DYTN, PLGLB2, EDAR, NEB, ANO7, POTEI, PCARE, DCDC2C, CLEC4F, TRIM54, ARHGEF4, RGPD5, HOXD1, RUFY4, SLC30A3, FAM110C, B3GALT1, CCDC141, CD207, ZNF385B, GALNT14, SP140, ICOS, SULT1C3, VIT

Column: 8902428.f1.docx-2-Gene
Genes (113): CD86, EFCC1, EPHB1, ADIPOQ, SAMD7, CNTN6, GMNC, FETUB, OTOL1, BTLA, LAMP3, TP63, ADCY5, GABRR3, PLSCR1, CPB1, CACNA2D3, DAZL, WNT7A, DRD3, ROPN1B, LYZL4, GHSR, CFAP91, ERC2, DNASE1L3, SLC6A11, SYN2, KLHL6, ARPP21, TIMP4, CD200R1, MUC4, NUP210, RHO, ROPN1, ATP13A4, PLCH1, EPHA6, TAFA4, MYRIP, SIDT1, COL6A5, LHFPL4, CPNE4, MOBP, KCNH8, KCNAB1, ZBBX, SPTSSB, CADM2, TMEM40, DNAJB8, TOPAZ1, AHSG, SCHIP1, ATP13A5, PLA1A, LRRC3B, CFAP92, CCR3, PEX5L, CSTA, ZPLD1, CHST13, ITIH1, HTR3D, SCN11A, BSN, CLRN1, ADGRG7, DNAH12, CX3CR1, HRG, FGD5, DCLK3, LTF, SLC6A20, SI, SEMA5B, ZIC4, STAC, CACNA2D2, IL5RA, UROC1, HHLA2, FRMD4B, KCNMB2, GADL1, CACNA1D, SPSB4, EPHA3, OR5K4, MORC1, BCHE, GPR149, TAFA1, KBTBD12, FAM3D, GRM7, LRRC31, TMEM207, ZNF385D, NR1I2, SLC2A2, IQCJ, TRIM71, CNTN4, SPATA16, FBXO40, SLC6A1, LRRN1, ITGA9

Column: 8902428.f1.docx-3-Gene
Genes (133): QRFPR, UNC5C, GABRG1, STAP1, GYPA, DKK2, GPRIN3, GPM6A, PDE6B, BTC, ODAM, NPNT, F11, EPHA5, HOPX, ENAM, RXFP1, ADH7, COX7B2, C4orf17, EMCN, PROM1, ODAPH, TNIP3, GRID2, CCSER1, ATP8A1, CD38, ADAD1, IL21, UGT2B17, APELA, UGT2B10, PDCL2, AFM, FSTL5, SPOCK3, FHIP1A, TLR2, BEND4, PPP2R2C, TMPRSS11B, AMBN, DOK7, TLL1, YIPF7, CDS1, GPR78, DAPP1, RNF175, TTC29, IL2, GYPB, FRAS1, LGI2, CRACD, NMU, ARHGEF38, GRK4, GC, GLRA3, SLC39A8, NDNF, ENPP6, ETNPPL, MTTP, CXCL6, SLC34A2, TXK, SPMIP2, CWH43, SORBS2, JAKMIP1, KCTD8, TDO2, TECRL, HPGDS, TMPRSS11E, JCHAIN, TLR3, PPEF2, MEPE, NDST4, SULT1E1, MMRN1, CFI, AREG, SPINK2, ART3, KLB, NWD2, FGB, TMPRSS11F, GABRA2, CXXC4, CXCL13, KDR, TMEM150C, PLAC8, UGT8, SFRP2, LEF1, DTHD1, RBM46, GRIA2, SMIM31, ANK2, CHRNA9, C4orf51, CCKAR, GRXCR1, RNF212, GBA3, ADAM29, HS3ST1, ABLIM2, RHOH, TACR3, SLC10A4, COL25A1, NPFFR2, TMEM154, SULT1B1, HPSE, UGT2A3, DCHS2, DSPP, PHOX2B, CSN1S1, HERC5, NSUN7, UGT2B15, SMR3A

Column: 8902428.f1.docx-4-Gene
Genes (100): FAM153A, EMB, CRHBP, WNT8A, CCL28, HK3, ELOVL7, SLC4A9, ST8SIA4, PDE6A, HAPLN1, FAM169A, HRH2, NRG2, NKD2, SV2C, SERF1A, NAIP, STK32A, TENM2, ACSL6, MINAR2, FAM81B, SPINK5, ATP10B, HCN1, MCTP1, SLCO4C1, BTNL3, PLCXD3, FYB1, PRLR, TERT, IRX4, PSD2, UGT3A2, RGS7BP, SLIT3, JAKMIP2, EGFLAM, ANKRD34B, EPB41L4A, SPINK1, FSTL4, MEGF10, ADAMTS16, CTNND2, ACOT12, PPP2R2B, GRXCR2, MARCHF11, MROH2B, PRDM9, CFAP90, RASGEF1C, PDZD2, COL23A1, GABRA6, CDH18, GABRA1, FLT4, NSG2, AGXT2, LIX1, UGT3A1, ITK, UBE2QL1, TIMD4, UNC5A, CDH12, PCDHA1, C9, ZNF366, DDX4, ADGRV1, BTNL8, TTC23L, SLC6A3, MCIDAS, TRPC7, LCP2, GABRB2, SLC6A19, CDH10, SOX30, ADCY2, RAB3C, HAVCR2, SLC25A48, C5orf47, SLC36A2, FGF10, CDH9, BTNL9, HTR4, CD180, GZMA, CXCL14, SLC34A1, KCNIP1

Column: 8902428.f1.docx-5-Gene
Genes (140): SLC35F1, TRIM15, SLC22A2, NMBR, HMGCLL1, TXLNB, ARFGEF3, CCR6, DCDC2, FRK, MYB, SLC22A3, TRIM40, ADGRF4, LGSN, GJB7, PLG, STMND1, B3GAT2, CNR1, C6orf58, GPLD1, RFX6, HTR1E, IYD, GLP1R, LPA, COL19A1, RAB44, MCHR2, MUCL3, THEMIS, TFAP2B, SPDEF, TDRD6, HLA-DQA1, TRDN, SACK1B, ADGRF1, GCM1, CLVS2, IL20RA, SMOC2, ETV7, MLIP, KCNK6, SLC17A3, HEY2, TTBK1, GABRR1, TAAR9, F13A1, MRAP2, METTL24, CRISP3, ADGB, GRM1, HLA-DOA, GRM4, ANKRD6, TFAP2D, FHL5, DNAH8, NRN1, SNAP91, FRMD1, GFRAL, ADGRB3, PACSIN1, UNC93A, CPNE5, CRISP1, RHAG, KHDRBS2, SLC17A2, SLC16A10, MOG, ESR1, CLIC5, CAPN11, FGD2, GSTA1, DDO, MEI4, NRSN1, VGLL2, SCGN, MEP1A, MDFI, ROS1, LHFPL5, STX11, TTLL2, SLC17A1, CRISP2, IL17A, COL21A1, TREML2, SLC22A16, SPACA1, TINAG, PPP1R14C, KLHL32, HCRTR2, SLC17A4, NR2E1, PRL, CAGE1, BNIP5, RCAN2, IRF4, TCP11, OPRM1, VNN2, HLA-DRB5, NCR2, C6orf118, ECT2L, PKHD1, EPHA7, RSPO3, CLPSL1, FNDC1, LRFN2, MUC22, SIM1, OPN5, KIF6, KCNK5, GLYATL3, IMPG1, SLC22A7, SYCP2L, FUT9, DACT2, LIN28B, NOX3, GPRC6A, GPX6, BMP5

Column: 8902428.f1.docx-6-Gene
Genes (134): RSPH10B, NCF1, PON3, AQP1, HOXA10, TPK1, ELMO1, ICA1, UNCX, KCND2, CPA2, DPP6, SNX10, RAMP3, SVOPL, ABCB4, ASB15, PON1, CLEC2L, PPP1R3A, KPNA7, KEL, CD36, NXPH1, COL26A1, ZPBP, TARP, ZNF804B, CPVL, VWC2, THSD7A, GPNMB, MGAM, VIPR2, MACC1, ANKRD7, CYP3A43, ASB10, MMD2, CYP3A4, AZGP1, WIPF3, C7orf33, ACTR3C, STEAP2, AKR1D1, ZNF716, ATP6V0A4, CADPS2, CALN1, VSTM2A, ABCB5, SCIN, ADCYAP1R1, NPC1L1, CRHR2, SUN3, POU6F2, RAB19, ABCA13, SLC13A1, CTAGE4, PPP1R17, TMEM270, AGMO, TFEC, DGKB, SEPTIN14, SMKR1, KCP, COL28A1, HYAL4, PIK3CG, CCL26, MYL10, GRM3, GRM8, TSPAN33, CALCR, LHFPL3, CNTNAP2, STRA8, PCLO, LEP, ADAM22, DDC, TMEM213, VWDE, PLXNA4, IKZF1, SRRM3, PPP1R9A, TRPV5, FKBP6, TBX20, SFRP4, CHN2, ADCY1, GRID2IP, GBX1, HOXA13, ZNF727, CNPY1, WDR86, GHRHR, GALNT17, SPMIP7, AOAH, COBL, NPSR1, SLC26A3, PTPRZ1, LRRC72, ITPRID1, EPDR1, EPHB6, DNAH11, MEOX2, SEMA3E, GCK, GALNT5, SPAM1, DLX5, AGR3, NME8, ASB4, LMOD2, ZNF479, TMEM196, ZNF679, ASZ1, MLXIPL, PTPRN2, IGFBP1

Column: 8902428.f1.docx-7-Gene
Genes (63): PI15, CA8, RGS22, ANXA13, MROH5, GSDMC, PRSS55, CSMD3, SLC26A7, KCNQ3, NCALD, ADCY8, TCF24, TTPA, ADRA1A, SLCO5A1, SPAG11B, FGL1, ADAM7, ADAM28, DNAAF11, SCARA5, CYP7A1, ADAM18, ATP6V0D2, NKAIN3, SDR16C5, COL22A1, STMN2, HHLA1, CLXN, TEX15, KCNB2, XKR4, EBF2, NUGGC, SLC18A1, PSKH2, RP1L1, DLGAP2, CNBD1, PREX2, GRHL2, EYA1, JPH1, NECAB1, RALYL, ADAMDEC1, SLC7A13, SLC30A8, UNC5D, FAM135B, PEBP4, C8orf74, TPD52, PKHD1L1, CSMD1, CNGB3, OPRK1, CA1, KCNK9, ADAM12, GFRA2

Column: 8902428.f1.docx-8-Gene
Genes (51): RORB, SLC24A2, LAMC3, FGD3, NR5A1, PRDM12, TRPM6, GLDC, SH3GL2, TYRP1, MYMK, OLFM1, TXNDC8, FRMPD1, LMX1B, KCNT1, AQP7, LHX6, PTPRD, GRIN1, ANKRD18A, HSD17B3, ELAVL2, CYLC2, SYK, DMRT1, LHX2, TNFSF8, NTRK2, RASEF, IL33, GFI1B, CNTFR, DNAI1, LINGO2, DMRT3, FCN1, ENTREP1, FBP2, MORN5, BRINP1, GLT6D1, PLPPR1, CACNA1B, GDA, WNK2, ABO, DOCK8, PAX5, FREM1, FAM78A

Column: 8902428.f1.docx-9-Gene
Genes (81): TLL2, SH2D4B, C10orf90, PLPP4, ATRNL1, CCDC172, LIPK, AGAP9, SLC16A9, GPR158, FRMPD2, ANKRD30A, SORCS1, SLC39A12, ANXA8, LYZL1, STOX1, SORCS3, HABP2, SPAG6, ALOX5, LRRC18, LRMDA, OLAH, PLEKHS1, CYP2C18, RGR, HPSE2, ADARB2, ITIH5, DYDC1, PTPN20, ITGA8, NEBL, NRAP, TMEM236, ASAH2, A1CF, TCERG1L, KCNK18, FGFR2, NPFFR1, NRG3, DNTT, GPR26, ARMC3, RASGEF1A, UCN3, RET, C10orf53, GRID1, MAT1A, MYO3A, ADGRA1, OGDHL, HKDC1, CTNNA3, CRTAC1, DMBT1, GAD2, CYP2C19, IL2RA, PNLIPRP3, TDRD1, PCDH15, AFAP1L2, LYZL2, PNLIP, APBB1IP, TBATA, PTCHD3, CDHR1, CHAT, CPXM2, VWA2, FFAR4, PAX2, DRGX, PIK3AP1, LGI1, TEX36

Column: 8902428.f1.docx-10-Gene
Genes (79): GRM5, LSP1, CCKBR, SYT7, MYO7A, CNTN5, DEUP1, HTR3A, OR51E1, ABCC8, LMO1, GLB1L3, FOLH1, ELMOD1, OTOG, MS4A4A, BARX2, PGR, SLC22A24, TRPM5, TH, MMP26, ANO5, OPCML, KCNC1, GAL, ASCL2, SYT9, SYT13, GLB1L2, ST14, SLC22A25, MOGAT2, CCDC73, NAALAD2, USH1C, CD6, TNNT3, MUC5B, LDHC, PGA3, TMPRSS13, NCAM1, ALX4, WNT11, NELL1, RAB39A, P2RX3, BBOX1, SLC22A6, SYT8, FXYD6, BTG4, GUCY1A2, GAS2, GLYAT, DSCAML1, PRRG4, IL10RA, OR51E2, MMP20, DRD2, CCDC83, DCDC1, SLC17A6, CNGA4, ASRGL1, FGF19, GPR83, MUC2, B3GAT1, HTR3B, ART5, SLC6A5, TRIM29, NXPE2, NLRP6, POU2AF2, WT1

Column: 8902428.f1.docx-11-Gene
Genes (99): MSI1, GYS2, OAS3, CABP1, ALX1, PIK3C2G, TMEM233, DAO, PDZRN4, SLCO1C1, PPFIA2, PRMT8, RERGL, APOBEC1, SLC5A8, BICDL1, RFX4, CCDC60, NR1H4, DTX1, AMDHD1, ANKS1B, SLCO1B3, LGR5, OASL, SLC6A13, SVOP, STYK1, CUX2, TMPRSS12, PKP2, KLRF2, GALNT9, ADGRD1, ST8SIA1, TMEM132D, LRRC43, MGAT4C, TESPA1, WSCD2, ADAMTS20, FGF6, RPH3A, PZP, RASSF9, FOXN4, ABCD2, REDIC1, C12orf42, CCDC63, TMEM132C, SDR9C7, IL26, LHX5, GRIP1, PLCZ1, PTPRO, CMKLR1, OTOGL, GUCY2C, NCKAP1L, SYT10, GLT1D1, MUC19, IGF1, CNTN1, GRIN2B, ZC3H11D, NOS1, KSR2, PIWIL1, ANO2, RIMBP2, SLC17A8, SPIC, TSPAN11, CLEC1A, IRAG2, TMEM132B, FAM222A, CLEC7A, CD69, DNAI7, OAS1, MYBPC1, PAH, CACNA2D4, CCDC38, KCNC2, KCNA6, TSPAN8, SRRM4, NELL2, CLEC6A, WIF1, SLC15A5, DBX2, SLC6A12, PDE1B

Column: 8902428.f1.docx-12-Gene
Genes (34): DLEU7, SERTM1, FAM124A, SPACA7, GJB6, KL, ATP8A2, HS6ST3, ATP12A, SIAH3, SLC15A1, FREM2, LRRC63, FLT3, SGCG, NEK5, MTUS2, DCT, PCDH17, TPTE2, FGF14, SLAIN1, SCEL, TMEM272, CCNA1, CBY2, KLHL1, DCLK1, TUBA3C, OLFM4, SLC10A2, RNF17, TNFSF11, MCF2L

Column: 8902428.f1.docx-13-Gene
Genes (38): TMEM229B, KCNK13, RPGRIP1, BATF, BCL11B, SPTB, SLC8A3, POTEM, SLC35F4, LRRC74A, KCNH5, CCDC198, MDGA2, ESRRB, ASPG, CCDC175, TSHR, MYH7, NPAS3, VSX2, LRRC9, SYNDIG1L, GALNT16, PLEKHD1, AK7, CATSPERB, PPP4R4, TMEM63C, POTEG, TUNAR, UNC79, MYH6, TDRD9, STON2, MIA2, KCNK10, RGS6, SLC24A4

Column: 8902428.f1.docx-14-Gene
Genes (50): TMCO5A, OCA2, TGM5, GOLGA6B, WDR72, CGNL1, TRPM1, PCSK6, TERB2, OTUD7A, DAPK2, TGM7, SV2B, GLDN, GOLGA6C, AGBL1, EXD1, GOLGA6L1, WDR93, PLA2G4E, CHRNA7, CHRNB4, CRABP2, SLC12A1, ONECUT1, GOLGA6L6, CERS3, FAM81A, MYZAP, CYP19A1, GABRG3, CCDC33, RHCG, HOMER2, CHRFAM7A, NTRK3, ST8SIA2, UNC13C, ALDH1A2, ACAN, PGPEP1L, BCL2A1, GOLGA8G, RYR3, SH3GL3, ADAMTSL3, PLA2G4D, GATM, GABRB3, NRG4

Column: 8902428.f1.docx-15-Gene
Genes (87): ZP2, GNAO1, ADAMTS18, CLEC19A, SCNN1G, CALB2, PPL, GRIN2A, PMFBP1, AQP8, NOD2, CES5A, HS3ST2, CIITA, PLA2G10, PLLP, HS3ST4, SYT17, C16orf96, CHST6, C16orf89, FA2H, SMPD3, ANKS4B, APOBR, SEPTIN12, LRRC36, ADGRG3, SLC5A11, CA5A, GP2, NPIPA2, TRIM72, CLEC18B, SNX20, CACNG3, DNAAF1, CLEC3A, DPEP1, GSG1L, SHISA9, CLEC18C, TVP23A, TMC5, SLC38A8, TEKT5, ABCC11, SCNN1B, PRKCB, OTOA, PRDM7, CCL17, ITGAM, CDH1, MMP15, CNTNAP4, ZNF423, CES1, CIBAR2, SPMIP8, SBK1, ABCC12, IL34, IL32, NOMO3, CDH3, RBFOX1, C16orf78, CHST4, ACSM5, ADGRG5, NECAB2, PDILT, SLC8A2, UMOD, NKD1, DRC7, CNGB1, PLCG2, ITGAL, ITGAD, ZFHX3, IRF8, GPR139, CDH8, ITGAX, SLC12A3

Column: 8902428.f1.docx-16-Gene
Genes (125): ALOX15, DNAH9, TRARG1, EFCAB3, SPNS3, MYL4, LRRC3C, SPATA22, TBC1D3H, SLC13A2, ASIC2, KCNJ16, KCNH6, SLC4A1, LGALS9C, RHBDL3, LYZL6, PIK3R5, SDK2, TM4SF5, SLC47A1, GLP2R, PRR29, USP6, RAB11FIP4, CLEC10A, MYH8, SHISA6, LGALS9B, MPO, TNFRSF13B, ASPA, CHCT1, ODF4, FBXO39, HOXB9, USH1G, ALDH3A1, G6PC1, BTBD17, FOXN1, WNT3, SPACA3, TBC1D26, NTN1, PPM1E, DLX3, CA10, LHX1, TMIGD1, SRCIN1, TBX21, PIPOX, LMTK1, CCDC42, FBXW10, HAP1, CFAP52, KIF19, CACNG5, PIK3R6, RAB37, USP43, MYH13, MMP28, ENPP7, HNF1B, SLFN13, TMEM132E, TMC8, TTLL6, RBFOX3, PGBDF, CCL23, PIRT, SKAP1, EVPL, ALOX12B, DNAH17, AIPL1, APOH, HID1, PECAM1, DHRS7C, TMEM235, TMEM238L, CACNG4, WSCD1, CACNA1G, RNF43, SPDYE4, SLFN14, NOTUM, NGFR, UNC45B, GSDMA, LPO, TEKT1, MILR1, CD300LG, DNAI2, ZPBP2, GRAP, TBX4, GRAPL, TEKT3, NOS2, CCDC144A, SMTNL2, SLC2A4, CD300LB, ALOX15B, SLC6A4, GUCY2D, ARHGEF15, SERPINF2, ASGR2, SLC13A5, FADS6, WNT9B, ABCA6, SCN4A, IKZF3, HSF5, OTOP3

Column: 8902428.f1.docx-17-Gene
Genes (56): POTEC, DCC, DYNAP, CBLN2, PSMA8, CCDC178, TNFRSF11A, ST8SIA3, MEP1B, ANKRD30B, CDH19, ONECUT2, DSC1, LOXHD1, NETO1, AKAIN1, RNF125, MRO, SERPINB5, CIDEA, TTR, ST8SIA5, LDLRAD4, ZBTB7C, RIT2, CDH20, CHST9, CPLX4, DSG3, SKOR2, CNDP1, ARK2C, EMILIN2, C18orf63, AQP4, MAPK4, DIPK1C, SMIM21, DSC3, MC2R, KLHL14, ANKRD62, GALR1, GNAL, RAB27B, SYT4, CDH7, ADCYAP1, SALL3, NOL4, ASXL3, LIPG, CELF4, DSG1, DSC2, MYOM1

Column: 8902428.f1.docx-18-Gene
Genes (142): KIR3DL3, USHBP1, RTBDN, BEST2, ACER1, FPR3, FUT6, CYP4F3, TUBB4A, CKM, TSKS, C3, CD209, IL12RB1, NLRP8, LIM2, MATK, KLF1, CYP4F8, BSPH1, CEACAM20, ZNF835, SIGLEC11, GALP, SIGLEC7, ATCAY, ZNF208, DENND1C, PSG6, HPN, INSL3, EFNA2, CD33, CD22, CRB3, CLEC17A, ODAD3, VSTM2B, TJP3, CABP5, DUXA, FCER2, KASH5, TEKTL1, UNC13A, USP29, KIRREL2, FOXA3, ADGRE2, LRRC25, FCHO1, EXOC3L2, ARRDC5, LRG1, PRKCG, CD70, IZUMO2, FBN3, ACP5, TINCR, SMIM24, CAMSAP3, PRODH2, SULT2A1, ZNF729, ONECUT3, NPHS1, SLC1A6, KCNN1, TNFSF14, ZSCAN1, SLC5A5, CCL25, ZNF536, NCR1, SLC17A7, CRX, LYPD4, ZFR2, IGFL2, ZNF98, CATSPERD, B3GNT3, MUC16, CIB3, LINGO3, PEG3, LEUTX, CBLC, ELANE, C5AR2, PLK5, FUT5, CD177, DAND5, NLRP12, SHD, JSRP1, VAV1, FCGBP, ELAVL3, AZU1, ZNF676, MAST1, CYP4F22, SAXO5, LILRA2, SBK2, VSTM1, SPMAP2, SHISA7, NXNL1, PALM3, RASAL3, KCNN4, MAG, ADGRE3, ADGRE1, EBI3, NCAN, CREB3L3, LILRB1, SYT3, TMIGD2, NWD1, SLC7A9, ACP7, NOVA2, RYR1, ATP1A3, NLRP7, ZNF556, RLN3, CHST8, CEACAM21, TLE6, CASP14, TDRD12, AP1M2, SLC25A41, PLVAP, ZIM2

Column: 8902428.f1.docx-19-Gene
Genes (75): SPO11, NKAIN4, LBP, MMP9, SALL4, CTCFL, CDH22, HRH3, SIRPB2, SCRT2, PTPRT, COL9A3, SLC32A1, EDN3, MACROD2, RIMS4, R3HDML, SRMS, CNBD2, ZBP1, HCK, CYP24A1, SIRPD, PAX1, PCSK2, ARHGAP40, CHGB, PDYN, HNF4A, CIMIP1, SIGLEC1, KCNQ2, DEFB123, SUN5, COL20A1, ZNF831, SYCP2, TLDC2, DEFB125, ISM1, SLC12A5, BPIFB2, TTLL9, KCNB1, KCNK15, CCM2L, SYNDIG1, PHACTR3, GATA5, EEF1A2, BANF2, C20orf203, MYT1, BMP7, CHRNA4, OVOL2, VSTM2L, PAK5, GHRH, XKR7, CDH26, CFAP61, TGM3, WFDC2, SLC52A3, BCAS1, TFAP2C, PPP1R16B, TGM6, BIRC3, TSHZ2, BPI, RSPO4, VSX1, RBBP8NL

Column: 8902428.f1.docx-20-Gene
Genes (21): ERG, PCP4, CLIC6, TPTE, TRPM2, IGSF5, SAMSN1, RBM11, ITGB2, RIPPLY3, UBASH3A, CHODL, DNMT3L, B3GALT5, TMPRSS15, KCNJ15, RSPH1, DSCAM, AIRE, TMPRSS3, KCNJ6

Column: 8902428.f1.docx-21-Gene
Genes (35): CIMIP4, PIWIL3, PVALB, TAFA5, NCF4, NFAM1, IGLL1, CACNG2, SLC5A1, C22orf42, SEC14L4, SCUBE1, ISX, ACR, POTEH, SLC5A4, WNT7B, CSF2RB, CRYBB2, KLHDC7B, ENTHD1, SEC14L3, SEPTIN3, MB, SSTR3, XKR3, PRAME, BPIFC, MPPED1, IGLL5, IL2RB, CRYBB1, PNPLA5, KCNJ4, SACK1F

Column: 8902428.f1.docx-22-Gene
Genes (91): CSF2RA, PPEF1, EGFL6, OPN1LW, VSIG1, KIAA2012, PCDH19, REPS2, KIAA1210, SSX2B, P2RY10, FRMD7, NXF2B, NAP1L3, CDX4, CYBB, NXF2, P2RY8, CT47B1, ARSF, GABRA3, DIPK2B, SPANXN3, TMEM255A, SHOX, DNAAF6, FAM9A, PCDH11X, PASD1, CRLF2, CFAP47, F9, CT45A1, BMX, AFF2, EDA, TLR7, GRIA3, OTC, ARHGAP36, DGAT2L6, FAM9B, BEND2, IL3RA, GUCY2F, NUP62CL, GPC3, SLC6A14, LONRF3, ASB9, OPN1MW2, FATE1, TENM1, TNMD, ITIH6, RHOXF1, HS6ST2, XKRX, IL1RAPL2, RADX, CYSLTR1, HTR2C, STK26, MAP7D2, CYLC1, ANOS1, XG, POF1B, LANCL3, CXorf66, FMR1NB, NLGN4X, DCX, VGLL1, PWWP3B, KLHL4, SMPX, ATP2B3, SH2D1A, FGF13, GAGE13, CAPN9, ADGRG4, XK, TENT5D, NALF2, ASB11, SSX3, DGKK, IL9R, ATP1B4

Column: 8902428.f1.docx-23-Gene
Genes (29): DAZ4, HSFY2, NLGN4Y, RBMY1A1, PLCXD1, PCDH11Y, TSPY8, SRY, TSPY2, RBMY1J, AMELY, DAZ2, CSF2RA, P2RY8, SHOX, DAZ1, DAZ3, HSFY1, BPY2, RBMY1F, TGIF2LY, PRY, ZFY, PPP2R3B, IL3RA, CRLF2, BPY2B, TSPY1, TBL1Y

Column: 8902428.f2.docx-0-Gene
Caption: Table S2: list of all 1125 broadly expressed genes together with the same information described above except for information about tissue expression  Click here for additional data file
Genes (89): MRPS28, CFDP1, DCAF5, FBXO42, EIF3E, ITCH, ERI3, EEFSEC, CUL1, ATF6, UBE2R2, NT5C2, DNAJC13, PPP6R2, USP48, CUL3, ZC3H3, CREBBP, ZMIZ1, TBCD, TBL1XR1, PACS1, RNF216, EXOC2, RAB2A, MAP2K1, PSMD14, LONP2, LRPPRC, MYCBP2, MTOR, PACSIN2, SPPL3, HTT, SEC24B, PREP, ACBD6, SPAG11B, TRIP12, RAB3GAP1, NDUFAF2, ERP44, GTF2F2, UBE3C, INO80, SPAG9, MAPK1, MED13, KDM2A, LARP1, LARS1, CAB39, ZYG11B, STT3B, STIM1, CRTC3, GOLGA4, STX8, ANKS1A, CTNNBL1, PARN, HSD17B12, MAN1A2, SMAP1, SMARCC1, IQSEC1, JAK1, PTEN, PPP2R5C, ARFGEF2, GATAD2B, GBF1, STK24, KDM4B, LARP4B, UBR4, ERGIC1, FAM168A, PSMD1, TMEM245, RERE, TNKS, GNB1, SND1, DNAJC1, DNAJC3, PPP2R5E, KIAA0319L, PDS5A

Column: 8902428.f2.docx-1-C16orf72
Caption: Table S2: list of all 1125 broadly expressed genes together with the same information described above except for information about tissue expression  Click here for additional data file
Genes (629): CSNK1A1, ZDHHC6, ZMPSTE24, STRN4, OS9, RANBP9, CCT4, SNRPD3, PHF12, ILKAP, MFN2, CCNK, KLHDC10, PRPSAP1, GTF3C3, VCP, DNAJC11, MRPS9, USP22, FUBP3, HIGD1A, RRN3, AAR2, EAPP, DUSP11, MCCC2, COPG1, NAT10, VDAC1, SDHAF2, PRKAR2A, NUDT9, CACTIN, AIDA, TBC1D20, MAPK8IP3, C6orf89, RANGAP1, PCMT1, CEBPZOS, PATL1, NMD3, RAB7A, SLC35E1, GTPBP1, ARHGAP1, PFDN2, RAC1, ARNT, PPP6C, BFAR, COQ5, MTDH, TAB1, ZFYVE21, PCYOX1, SCAF1, TRAM1, UBA2, DEAF1, VPS51, YTHDF1, USP4, ANKLE2, HGS, PSMG2, DHX40, CRK, SNX1, LSM14A, PRKAA1, PPP2R5A, MED25, SEPHS1, LMAN1, ANKRD10, VPS52, ALDH9A1, SP2, SAR1A, MARCHF5, RAB5A, CCNI, PUM2, FLCN, WIPI2, FBXO28, RAB11A, PDCD7, DDB1, CLNS1A, MAP2K2, ADIPOR2, CHMP4B, ABCE1, SKIC3, CDC37L1, LTV1, PSMD3, ETF1, YWHAB, MORF4L1, CCT2, SRRM1, TMX4, GPI, GOSR2, CSNK2A1, NUS1, CCDC50, CCZ1, NSMCE1, SLC30A9, ATG3, DIMT1, NCBP1, DRG1, MORC2, SON, RAD21, DCTN4, ZRSR2, PWP1, RAB6A, TOLLIP, OSBP, PNO1, UBP1, DDX18, RPA2, PSMA6, UBFD1, KCMF1, EIF4B, EMC8, SCYL2, MCTS1, POLR1D, PDCD6, EIF3A, DNAJB11, THOC7, CBY1, ARPC2, FZR1, STK11, ALKBH5, AARS1, PGRMC2, SSR3, EIF1AX, ANP32B, FCF1, UBQLN1, PRKCSH, CDC5L, EIF2S2, CSNK1D, BRD3, UBE2K, RALBP1, ADH5, STIP1, AK3, TMED10, SREBF2, LMAN2, EIF3B, SGTA, AKT1, MKRN2, BLTP2, UFL1, HP1BP3, PSMC1, MECP2, DNAJC7, ZC3H11A, KPNA1, UTP18, P4HB, EIF3M, DAD1, WRNIP1, TMX3, RBX1, MRPL37, EIF3D, SF3B1, TXNDC9, SENP5, ASXL1, PRKAR1A, TNKS2, NFYB, UBAP2L, API5, PPP6R1, NUDT21, NCOA5, ZC3H18, CNOT11, SRSF4, HNRNPD, FBXL3, VEZF1, TXNDC12, OGT, EEF1D, KCTD20, SMU1, PPP5C, CDC42, DHX38, APPL1, PCGF3, RAB14, NDST1, SNX19, LRRC59, CCDC22, MCMBP, GDI2, DNAJA3, EMC3, KPNA6, ARF4, ZDHHC7, NAPG, STX5, COX15, RAB9A, IER3IP1, MAPRE1, TRIP4, SDF4, RSL24D1, SARNP, VTI1B, OTUD4, SNX27, AK2, SUB1, SLU7, SERBP1, PAFAH1B1, ZRANB1, NUMA1, TMBIM6, CDC50A, STRAP, MAX, ERMARD, PFDN1, AP3S2, BTF3L4, U2AF2, VPS16, GOLPH3, DDX19A, SUMO1, PCSK7, RNF20, SH3GL1, PHRF1, KCTD5, PSMA5, GORASP2, DERL1, IGBP1, DHX29, DDX1, CHP1, PTPN11, ATPAF1, PAFAH1B2, SKP1, PMPCB, MTFR1L, ARFGAP3, KDELR2, COPA, DCTN2, GNPAT, ARPP19, SSU72, NAP1L4, SRSF11, HMGXB3, HAT1, MAEA, BCAP31, YARS1, PSME3IP1, CDC23, KDM1A, SMC1A, PSMD11, SP1, UBE2J1, TRPC4AP, LUC7L3, BTBD1, RTCB, EDC3, PAIP1, TMEM50A, TMEM165, UGP2, DNTTIP1, FXR2, SLC4A1AP, PPP1R8, GET4, NUFIP2, USB1, GOLGA3, STAT3, TCF25, DHX15, ANP32A, ZC3H15, CASC3, UBA1, FAM168B, SEC13, KPNA3, SYNCRIP, TMEM248, RALA, NUCKS1, HERPUD2, HSPA4, METTL9, ARL14EP, BSDC1, HDLBP, GPBP1, SLC39A6, TMEM127, ARF1, ACBD3, MAPK1IP1L, PCBP2, SART1, CHMP2B, SLC30A5, YY1, COG3, NFX1, AKIRIN2, DDX23, COPS4, KBTBD2, EMC2, FAM20B, QRICH1, ACAD9, CAND1, SNX3, UBAC1, EIF2AK1, WHAMM, RUVBL1, EIF2S1, DARS1, AASDHPPT, PCYT1A, PSMB7, SMAD2, VPS37C, NAP1L1, MRPS5, HCFC1, COPE, TAX1BP1, MIEF1, SMARCA5, PCMTD2, XPOT, ANKFY1, ZRANB2, CBX1, SF3A3, GNL2, NARS1, SETD5, UBE2F, FEM1B, CUL4B, COG7, GSPT1, VPS36, ST13, PWP2, RBCK1, MAU2, MMADHC, TBK1, YWHAE, NUP133, CYB5B, SEC62, PSMB1, SRPRB, CIPC, ACTR1A, WDR82, DENR, AP3M1, COPB2, RARS2, SPTSSA, RAD23B, ARIH2, CEBPZ, SNAP29, ACTR2, ARL8B, AMFR, RBM4, CLPTM1L, ATP6V0E1, MRPL22, KIFBP, DDX47, ZNF777, PRPF18, COPZ1, TUT1, EIF5B, DNAJB6, ANKRD52, MBD2, SENP2, CRKL, RTF1, EIF4H, STAU1, DAP3, INTS10, NSMCE4A, IPO8, MTPN, NUDC, CHMP3, RPA1, EMC7, SLC71A1, ERLEC1, WASL, RBM25, SAV1, LONP1, STK38, LCMT1, PRKRA, PRPS1, BTBD2, TMCO1, CMPK1, POFUT1, RC3H2, CGGBP1, DENND6A, TXNL1, GTF2B, NAPA, UBE2D2, VPS26B, KRAS, PPTC7, UBQLN4, PPP2CA, LRRC41, DYNC1LI1, KARS1, WBP4, DNAJC5, MTCH1, UBE2I, PDPK1, BUB3, USP39, UBL7, PRDM4, G3BP2, RALY, COMT, TIMM17A, PDIA6, INTS12, PPT1, PSMB2, PARK7, TBCA, RABL6, PSMD5, SUPT6H, PLAA, GPN3, MED9, EIF3K, PPP1CC, IPO5, MPHOSPH10, PELP1, IWS1, ERGIC3, WDR45B, PPP2CB, EBAG9, TPP2, ELL, PSMD12, DNAJC8, GTF2E2, MED4, YME1L1, LRPAP1, CMAS, TTC1, LSM4, UBE2Z, HNRNPA2B1, TSLIG3A, DYNLRB1, CDC16, ZFP91, HSP90B1, CLPTM1, DDX17, POLR3C, NMT1, FHIP2A, COMMD7, CCAR2, SLC35A1, USP14, YTHDC1, PSMA2, LAMP2, FBXW4, DCAF12, ABCF2, AGAP3, COPS5, CCDC47, PIP5K1C, PRCC, RNF168, RHEB, UBE2G1, GGA2, RBM17, RAB35, OXSR1, FRG1, CDC42SE1, RANBP2, NOSIP, YWHAQ, KHDRBS1, LSM12, TMEM183A, ZNF146, CSNK2A2, SMARCB1, AP1G1, RPN1, KPNA4, FAF2, NELFB, CTBP1, SF3B2, ZBTB17, CDC123, TM9SF3, EIF2D, DPY30, SUGT1, MSL2, HSF1, HNRNPM, PARP1, MRPS25, GLE1, NFATC2IP, ERH, RSRC2, DNAJA2, NOP14, CMTR1, SLTM, NUP153, SART3, RANBP10, VPS26A, THRAP3, TOMM20, BRD4, BNIP3L, WAC, AGGF1, NPLOC4, IPO9, BAZ1B, ARCN1, G3BP1, SEC31A, BCCIP, NPEPPS, HIPK1, PRPF19, OSTC, PDIA3, KEAP1, CTNNB1, SPRYD3, MGRN1, EPN1, RPN2, ARMC1, DDX27, PPP2R1A, HNRNPUL1, ELAVL1, PPP1R37, MRPL39

Column: 8902428.f2.docx-2-C6orf120
Caption: Table S2: list of all 1125 broadly expressed genes together with the same information described above except for information about tissue expression  Click here for additional data file
Genes (402): RBM42, LYSET, PSMD8, KDELR1, ZMYND19, WDR55, ARL6IP1, SRSF9, MORF4L2, PPID, SPG7, DCTPP1, ARMCX3, TOMM22, PRPF38A, PSMC5, POP7, TADA3, OTUB1, SBDS, HNRNPDL, RNF167, GPX4, LEMD2, TRAPPC3, FBL, GTF2F1, TPI1, ISCA2, CHCHD1, EIF1B, CCDC97, MAZ, TMED1, MRPL17, TMEM147, PIN1, C1orf174, SSBP1, NOP9, BAD, UBXN1, ZNF593, PSMD7, GATAD1, BOD1, ACTR1B, THAP11, TMED9, MRPL24, ASNSD1, LDB1, JOSD1, RPS19BP1, UBE2Q1, H3-3B, MED21, RBM8A, ZNF706, SNRPA, FAM50A, HNRNPU, SHARPIN, PPP1R11, ARL1, NCBP2, YKT6, TMEM256, EMC4, CSNK1G2, YIF1A, VPS25, NXF1, PSMD4, TMEM42, HNRNPAB, TAF10, LAMTOR5, GPKOW, MLF2, TSR3, MED19, SAP18, PSMB4, SLC25A3, MYDGF, RHBDD2, E2F4, UFC1, MRPS17, TMEM230, UBL5, HTATSF1, RRP36, SCYL1, CSNK2B, CUTA, TMEM203, CCDC124, SF3A2, MAGOH, BORCS7, TARDBP, SF3B4, ICMT, HAX1, EIF2B1, LENG1, EIF4A1, CHMP6, SLC25A11, WDR83OS, NIFK, POLR2J, MRPL28, KXD1, TOMM70, TRIM28, RAB1B, RPL35A, MED10, U2AF1, SMIM12, NDUFB8, SF3B6, PPIB, RPL7L1, CDC26, JTB, KHSRP, UFM1, FIS1, POLR2K, TADA2B, PSMC3, CLPP, CNBP, SMYD5, CALR, VPS29, SRSF6, ELK1, SLIRP, R3HCC1, EIF4A3, SEC61B, MRPL49, SSR2, CDC34, DHPS, TBCB, TERF2IP, ANAPC2, TSPYL1, RABGGTB, UTP3, DDX51, ERAL1, CFL1, COA6, PGAM5, ATG101, ZFPL1, PNRC2, BET1L, SRSF1, GFUS, DNAJA1, BRMS1, SRSF10, PSME3, C14orf119, PSMG3, FBXW5, RING1, MRPS30, ILF3, GABARAPL2, BMI1, PCBP1, CTDNEP1, DNLZ, PDZD11, RBMX2, NOAZFP, ENSA, HINT1, NOB1, TIMM22, SRSF3, SNX12, HSPE1, BAG6, EXOSC4, COASY, PPP1R15B, GID8, SLC35A4, COA5, CD2BP2, YIPF3, ARFGAP2, IK, MRPS10, NGDN, MRPL36, HNRNPUL2, RER1, B4GALT7, TOR1B, MCRS1, RPL4, TSR1, PBX2, SSRP1, STUB1, PTRH2, ANKRD40, RAB11B, MRPL51, FIZ1, ERP29, RNF113A, PCIF1, TEX261, E4F1, NUCLEOLIN, LSM14B, MRPS16, MBD1, RAD23A, NGRN, EIF3G, GUK1, TUSC2, ADRM1, SNAPIN, APEH, SRP9, TMEM60, EGLN2, TCP1, MRPS14, STX4, BCKDK, RNF181, RBM14, DNAJC4, POLD2, RPL22, C11orf98, NACA, MEA1, LMF2, PMPCA, BZW1, LTAP1, POLR2C, MRPL44, SRSF2, MRPL18, TRMT112, GSTO1, PABPN1, EMD, AARSD1, SFPQ, TMEM259, ISCU, PABIR1, CUEDC2, BTF3, POLE3, RANBP1, WDR46, GTF3C6, AP2M1, SH2B1, LSM1, FKBP8, RRAGA, MRPL57, PSMB6, ELOF1, PA2G4, RNF139, KAT8, PDAP1, EBNA1BP2, GNPTG, CDKN1B, BANF1, SURF4, DNAJC9, SNRNP70, ARAF, RRP7A, SLC25A5, HSP90AB1, MRPL38, BRK1, SF3B5, NUDT16L1, APH1A, SNRNP35, MRPL41, MRPL43, BAP1, MED28, PREB, TMEM219, LAMTOR1, GPN2, NSA2, CDK4, PUF60, DCAF15, SMPD1, NRBP1, AHSA1, SOD1, H2AZ2, SSNA1, PIGH, HNRNPA1, CHTOP, SERP1, EMC6, C9orf78, ATP5PF, ATF6B, COX17, MEPCE, MRPL9, GSK3A, PSMD6, RNPS1, TOR1A, TSN, TMEM101, SRP14, AAMP, TMEM258, CDC37, UBL4A, COA3, FIBP, NEDD8, BLOC1S2, EIF5A, SMDT1, SF1, UROD, CNPPD1, PURB, RGP1, PSMD10, MRTO4, MRPS2, COPS6, PSMA7, HSBP1, NOL7, DCTN3, TMED4, SPAG7, PBDC1, ZMAT2, PRDX5, PITHD1, LENG8, JAGN1, PAF1, RPL15, RHOT2, SLC25A28, TAOK2, FTSJ3, PHF5A, EIF3I, RRP9, SYF2, OST4, AKIRIN1, ILF2, ZNF865, BAG1, SRM, TIMM17B, SNRPB, AIP, G6PC3, BUD31, EIF4G2, TUBG1, MSL1, CHMP2A, MLEC, GTF3A, TXN2, CALM1, SNF8
